Gene lists read by software from the paper's tables and supplementary files (Rummagene). Names were converted to human gene symbols, whatever the organism studied; row order is not kept.

Genes (2410): CBX2, RBM39, CYB5B, SLC1A3, RPP14, CLU, MAP3K21, PTPN23, PPP3CA, PAIP2, SLC2A1, DHX38, RTCB, CDC34, PLAGL2, PGM1, SPECC1L, DERL1, SLC25A36, TCF25, AMOT, ELP6, TMEM115, CHAF1B, COPS2, FERMT2, TBCE, PGRMC2, PHB1, UBXN6, HAUS7, TUBB2B, PIK3C3, UQCRC1, GLT8D1, MTA1, RPS28, MRPL45, SH3GLB1, DNAJC6, PPP1R2, UBE2D3, RTL6, FOSB, EIF1, RPL14, CAMTA1, ZNF703, TNIP1, AHCYL1, QSER1, MFGE8, RSL1D1, PRPF4, NIPSNAP2, DAZAP1, MGAT1, ZNF689, TKT, ECI2, RPF2, RPS15A, SMNDC1, CABLES1, ATP5PF, SIRT2, TIMCC, SMO, CHCHD10, FIGNL1, CCT2, PTGES2, PHPT1, SNX3, CEP89, TOMM34, NDUFB4, ARRB2, CHCHD2, DPM1, BCL2L13, SRSF7, BTG2, RNF168, RPL11, STAT5B, FGFR3, MRPS2, MT2A, LARP4B, XPO6, TSPYL2, DOCK7, ABCC4, TAF10, PAK1, CSE1L, RAB14, EIF4A3, CYP51A1, TPP2, MYL6B, SMARCE1, BCKDK, AUP1, HDAC1, FADS2, CDK5RAP2, MT-CO1, EXOSC10, MICU2, AKT1S1, LPCAT3, DHX40, PDCD6, YARS1, BFAR, SLC30A1, GTPBP1, EIF3I, UBE2S, MRPL43, COA7, ZNF512, MED13, GEMIN5, PPP2R2A, TOP3A, GET3, SNX5, POLD1, ATP5IF1, ANKRD40, VARS2, XRCC3, NSL1, ANXA7, RPL18A, AP1B1, STK35, PPP1R10, NUP62, SMIM15, MRPL21, MT-CO3, KANSL3, TRIM27, GART, PLXNA3, MADD, DDX50, CMPK1, CSTB, PRKACA, WDR43, MELK, TRIM26, NKRF, MYOM2, PRDX6, ABI1, UBA52, PPIL1, MCM5, ARGLU1, KMT2E, RPLP0, PES1, WDR41, RNPEP, FXR2, ZNF260, BROX, C11orf58, RND3, DCTN3, FAM32A, ACAT2, GLA, RAB4A, ZNF687, EDC3, PTCD3, MTPAP, DNAJA2, GYG1, YBX1, GATAD2B, ARAF, RAD51C, B2M, SLC35A4, STIP1, PARG, DCTD, SSBP3, NKTR, PHF23, PRPF38B, PSMD9, UBL5, VEZT, PSMA1, BTBD2, ABCF2-H2BK1, WAPL, CASP8AP2, REPIN1, RPAIN, PSMC3, EMC4, FSCN1, ZNF638, MKRN1, ZNF281, JTB, NOL7, CDC37, CCNI, RNF138, SEC63, SART1, PRPF6, ASB6, RAB34, TMEM263, ADIPOR2, TMED5, CITED2, KIF20A, POLG, HSF1, CHTF18, CYTH2, SLAIN1, SNX14, ALKBH5, CCT3, GPS1, EIF3D, PUM3, JOSD1, PRR14, FEM1B, DCTN4, NUFIP2, TMEM209, NDRG3, ISOC1, PARN, UBA3, FAM13B, FYTTD1, UIMC1, ATL2, PRPF31, BUD31, PPIB, TBC1D15, OLA1, USP39, CDKN1A, GTF2H2C, SRP19, PPP1R12C, KCTD9, ACTL6A, COPS5, MAPK14, HSPA14, DEGS1, NPC1, NPIPA1, DHX37, GPS2, VDAC1, RBM27, MYL12B, E4F1, PYGB, EZH2, ZNF226, TIPIN, SLC25A11, IRF2BP2, DNAJB1, BTG1, RPUSD1, ZNF331, MAGOH, CDK4, ABT1, FKBP1A, RIC8A, NAA20, MATR3, TXNL4A, FAM168B, OSTC, DYNC1LI1, POLD3, ZMIZ2, HM13, G6PD, ME2, GGNBP2, VRK1, AP1M1, AURKA, GFM1, SEPHS2, KLHL9, RPS5, TTF1, PITHD1, ERI3, HLA-E, FNBP4, EIF3C, RBMX, TMEM14B, MED15, EIF3H, DCUN1D5, GRK6, G3BP2, CC2D1A, ZNF592, POLRMT, MKRN2, NCOA4, CCNG1, FASTKD4, OSBP, TSPYL1, TMEM59, GSK3A, SAMD11, LAMA4, POMP, SMPD4, SAP18, FLAD1, NAMPT, TPX2, GMNN, MAP2K7, EDRF1, UBE2J1, CLINT1, CDC25A, SMAD4, NOL11, EXOSC9, MTMR4, SKIC8, EXO1, GUF1, NAT10, SNRNP40, COL14A1, TRIM8, SLC1A5, SRRM1, ATAD3B, SLC38A10, NOP14, CAPRIN1, HACL1, SORD, ALDH7A1, DNM1L, RPL29, CUL7, UTP18, PHC2, RUVBL2, NAP1L4, RPL22, SSB, TNPO3, PHKB, BUD23, KANSL2, SNU13, PA2G4, IKBKB, SNRPG, FARP1, FAM89A, C1orf21, CSRP2, NELFCD, FLII, ZBTB21, RPS4X, BTF3, TUBGCP3, DUS1L, DBN1, SULF2, ID3, RANBP9, YME1L1, SC5D, EPS15, PPP4R3B, TMED2, DDX1, C1QBP, RECQL4, VPS25, CNOT9, RPL36A, POMGNT1, NUP160, RBM38, NOB1, COX5A, HMGA1, S100A10, FBRS, ZWILCH, GRSF1, AKIRIN1, UFM1, CAPN1, VIRMA, CKS2, BRD8, CKAP2, RPL3, SIVA1, FAM53C, UCP2, ACOT7, TAB1, HCFC1, SAT1, EVL, ZC3H14, NISCH, RIOK3, HEXA, WIPI2, PANK2, MRPS10, PSMD12, DDX5, TTC1, ABCC1, EIF4H, ZNG1A, NCBP1, NT5C3B, NANS, ADD3, SMARCD1, CLASRP, TRIM33, USF2, FBXO9, COPRS, SDF4, WARS1, PINK1, SEH1L, IDH3G, INTS8, CNN2, HEXIM1, KRT18, TBCB, POLR2H, BAG1, KHDC4, SLC9D1, GRPEL2, WRNIP1, IRF2BP1, TUBB6, BCORL1, RNPS1, RNASEH2C, PAPOLA, HADHB, RAB3GAP2, CPSF7, CACYBP, THAP4, SERPINH1, ALG3, RBBP5, ELP3, WTAP, MLST8, SIRT1, NABP2, RRM2, NAPA, CBX4, EIF2S1, ZMPSTE24, PIAS1, POLR3D, MAP2K3, C1orf35, EIF6, FGF13, WIZ, WLS, RPS7, GLUD1, IMPDH1, PPDPF, SUMO1, SALL2, SAP30BP, APPBP2, PCBP2, ZNF655, TYMS, NUB1, FAM53B, PEA15, RPUSD3, PMAIP1, SGSM3, BRIP1, MZT1, BAG2, PRCC, MRPS5, FTH1, DBNL, NDUFAF3, VPS36, PIGQ, PWP1, MRPL28, TELO2, ASH2L, GLB1, COIL, MRS2, XPC, MACROH2A1, POLE3, PPP4R3A, MED10, SUN1, TNPO2, KRAS, MBD1, ACSS1, POLE, FOS, NEU1, TMEM259, PRMT2IP, GTF2H2, SEC23IP, ILF3, RBM14, DDX55, NLE1, RHOT2, SMAP1, CDK2, XAB2, ZDHHC9, ACADM, CHD1L, VPS52, NDUFB5, TSEN34, SOX4, TRAF4, DYNLL1, POLR3K, PTPN9, CTDNEP1, SLC46A1, UBQLN1, NARS1, UBR4, DNTTIP2, PRPS1, CALR, GYS1, CCDC97, CTNNBL1, PPME1, TRIB1, PLEKHM2, SLC25A13, IGF2BP2, GOT2, PPP1R8, XRCC1, YBX3, PRKAR2B, ZNF451, RBMX2, E2F4, FAM91A1, EZR, PPHLN1, ZBTB35, UBFD1, ZNF24, CYC1, DAP, HAPSTR1, SLC25A39, GPSM1, SHKBP1, TUBB2A, PIN4, PIK3R2, MSTO1, UBE2T, SRSF2, NOP53, FAF2, RNF41, GADD45B, ARIH1, YTHDF3, CHMP4B, MAU2, PAWR, MGRN1, RACK1, NDUFA12, TSC22D1, MAD2L2, CEBPG, SEC22B, JUNB, SAFB, SELENOS, BAG6, APEX1, GTF3C3, LDLR, GORASP2, PITPNB, CSNK1G3, ANAPC2, USP28, NDUFS2, GGCT, ALDH9A1, MLF2, TIMM8B, GPAT4, TWNK, TMEM201, UQCRC2, TIPRL, PEF1, MPP1, PRKRIP1, PIGT, HNRNPUL2, COA1, ZNF544, DNAJB6, HOXB9, MINDY3, TTK, SPOP, FXR1, VPS35L, ABL1, ASF1B, LSM8, ASCC2, DBI, ARFGAP1, SREK1, RAD23A, ABHD12, CCZ1, GNG10, SUPT4H1, NDUFB6, LARP4, EIF2B1, NDUFS6, MRPS30, CEP85, TMEM132E, ADIPOR1, PIH1D1, SBDS, RAB1A, CCN2, UNK, TLK2, PFKP, ENO2, PIGW, VTI1B, NOP56, MORF4L2, FKBP5, GFM2, FOXM1, COPS4, SMAD3, KARS1, RTN3, HNRNPK, SLC30A9, BUB1B, DDT, NUP58, DYNLT1, HES1, DHX9, PFDN5, NDFIP2, CDV3, PGK1, RAD54L, DAP3, CYBA, VDAC2, SMG9, ARF4, NTPCR, RFC2, TIMM44, PHB2, PSMA4, FHL1, TLE1, BIVM, DNAJA1, NCOR2, STX7, RPL31, FSAF1, FOXF2, SQSTM1, PRNP, CLNS1A, SLC25A38, CLPX, SNRPC, INPPL1, HSPA1B, RNF126, KDM2B, EXOSC5, PFN2, MTIF2, EIF3M, CDCA2, GATD3, LAMTOR5, KXD1, ASAP1, FAM234A, ZER1, CCDC59, ICE2, MMS22L, SLC2A4RG, COQ8A, REXO1, NPLOC4, GPATCH8, VAMP7, AAR2, VPS51, RELA, TAOK2, RPL35, TEAD1, RBM22, RAF1, TTC13, SPRTN, ZFAND3, NGDN, MAN2A2, DIABLO, DR1, RBM10, NCAPH, MRPL18, PLOD1, VARS1, SRSF4, MARCHF5, MEPCE, WDR46, ZMYM4, HDGFL2, CDK13, DAPK3, CCDC14, LSG1, EGLN2, SSBP1, SSBP4, RBM23, CIZ1, RPS29, IFRD1, STK24, SUMO2, PSMF1, C19orf53, MAP7D1, ZNF711, OSBPL9, HSPA8, OBSL1, OXA1L, STAMBP, PSMD8, CNIH1, TWF1, HLA-C, TOR1A, MMADHC, ARF6, TOR3A, NSA2, YDJC, NCAPG, RPRD2, ORC6, FUNDC2, PTDSS1, PSME3IP1, XPO7, COPG1, PCID2, PNPLA2, EXT1, CYRIB, CCT4, HNRNPAB, NUP153, DARS1, NUSAP1, ARNT, TIMM17A, MYBL2, MCMBP, GTPBP3, MAPKAPK5, MCM10, CDK5RAP3, AIF1L, POM121, NKIRAS2, CDT1, RHOU, GNPAT, NELFE, EIF4A2, OAZ1, ORC3, LONP1, FAF1, EPB41L3, MRPS16, KIF22, WDR70, TUBG1, FASTKD5, RAB5IF, CCNC, METTL26, DHX15, EMD, TOMM22, LRPAP1, SLC25A23, GK, GOLGA7, NONO, ISG20L2, MTF2, THOC6, MTHFD1, SNX2, RPL15, PRC1, DIDO1, DSC3, CDC16, CCNA2, SNAP23, UBC, SF3A2, RNF14, SMC5, PCSK6, DYRK2, RPS17, UQCC2, CHSY1, ESPL1, GUSB, COCH, RGPD6, DIPK1B, ARL16, SRSF10, ELOF1, SMG5, HSDL2, TMEM9, PGRMC1, ARPC5L, EHMT2, REPS1, AZIN1, PDAP1, CFL2, RELCH, RMND5B, CDCA7, SND1, NEK4, EXOSC2, SENP6, RTL8A, CLN6, MORC4, SHMT2, ZNF134, DHPS, SELENOF, ALG13, TAF4, TALDO1, SNRPA1, EDF1, DLD, SELENON, MAP1S, ATIC, CYFIP1, HINT1, RAI1, TAF2, RACGAP1, TRIM65, TRAPPC1, QRICH1, SNRNP48, MFF, BCS1L, FKBP4, SS18, FBXO7, AKIRIN2, DHX34, PLXNB2, KDM6A, CHD8, ZDHHC5, MMS19, UBXN4, GNAS, SETD3, GTF2F2, NET1, SKIC3, UCKL1, FAM111B, RIOX2, TFIP11, CDCA7L, ZNF275, DUT, PMM2, CHPT1, LRRC41, HAX1, GNL2, YEATS4, ATP6V0B, STC2, ITPR3, GTF3C2, TIAL1, INTS2, MORF4L1, TEX261, MED12, ZYX, RAD51AP1, ATN1, PSMD6, CDCA5, NSFL1C, GPBP1L1, DCAF12, WDR18, ZNF444, MT-ATP8, THUMPD1, CSNK2A2, SF1, FREM2, RPL37, PTPRA, CHPF2, VEZF1, UBB, MT-ND4, ARV1, TRMT1, HARS1, PGAM1, STX16, STEAP3, PIP4K2A, CDCA8, STAT1, DZIP1, PSMA5, PI4K2B, ASS1, SNX27, OGT, NOP10, CHD2, DDX56, NENF, CHORDC1, BRPF1, FAN1, EGR3, MGAT4B, INA, CCNY, ZNF746, ABCB10, CORO1B, SPG11, PUSL1, TRMU, RPL30, CYCS, CCNK, VMP1, DGKZ, MOGS, BSG, VDAC3, FGFR2, MSN, ATP1A3, TRAPPC8, DYNLRB1, SRSF5, TIMMDC1, RFX5, TXNDC12, AP2M1, DDX47, PRMT6, CDC27, NUP88, NUF2, RBM6, MRM2, FAM133B, ZDHHC20, BRMS1L, LATS1, ZSCAN18, ODF2, LTAP1, EIF5, UBE2V1, PHKG2, MYO1B, KCTD10, ZPR1, DVL1, MAN2A1, YIPF3, NOP2, COX7A2, MT-ND1, ZNF768, APEH, KPNA2, PAN2, ZMYND8, OTUD5, CGGBP1, FMC1-LUC7L2, ARHGEF18, LRP10, GPT2, ADD1, ALDH2, MCM2, MRPS15, HNRNPH1, MAPKAPK3, GSTA4, RPS18, TIMM22, ZCCHC3, TMEM14C, SRPK1, PFDN1, DEAF1, FBXL3, ISYNA1, TASOR, PATL1, RNF4, POGK, PSMA6, AP2A2, TMEM106C, PICALM, BANF1, EFTUD2, NAXE, ZNF622, FAM216A, RAP2A, MTHFD1L, UHRF1, SEC11C, CDC6, UPF2, PKN2, PEX19, MRPL37, NUP54, ACTR2, EEF1B2, KIAA1191, POR, METTL3, JUP, CTCF, PKN3, UPF1, GNL3, SEM1, TFG, DDX19A, VEGFA, MRPS26, SLC25A5, CSTF2T, RAP1B, JPT2, MRPS33, NDUFB9, EMC7, MAPKAPK2, SCP2, EDC4, MTG2, TAF6, BZW2, WDR45B, FLYWCH1, PVR, HYPK, MSH2, ITSN1, USP36, POLR3E, PGAM5, MYO1C, IPO13, DROSHA, TRMT2A, MT1X, ZNF146, ERP29, ATP13A1, GNAI3, RPL5, NUP37, BAIAP2L1, NCOA6, COASY, DUS3L, MAF1, SNX4, CLK2, TRMT5, CENPU, HMGXB4, NOP58, TOMM40, TRAP1, JPT1, MAN2C1, DDX51, MAEA, PPAT, RAP1A, THOP1, METTL13, DLX2, PCBP1, TMEM97, RFC5, PEPD, NDUFA6, SRM, RSL24D1, RNASEH2B, KIF18B, TUBA1B, IDH3A, TRIM11, TP53BP2, CDC7, JMJD4, ENTREP3, TRIM24, TTC19, UBAP2, ZRANB2, PSAT1, CACHD1, SHMT1, TM9SF4, RFC4, DPP9, RAE1, UBAC2, SCAMP4, GATC, TRMT1L, NFE2L2, DDIT4, EIF4A1, GBA2, ATP6V0A2, DHX30, SIN3A, SCMH1, TROAP, TMEM38B, RPL6, ENO1, MANF, SFPQ, CALCOCO2, TBC1D13, TUSC3, AIMP2, SH2B1, MRPL22, YTHDF2, PPP1R15B, ELOC, UBE2D2, FURIN, NHERF1, SMN1, PRKD3, PPT1, RGS16, POGZ, SCAF11, ELOVL5, SNX17, TLE5, PI4KB, TAF5L, GLO1, MRPS34, GOLGA8A, XPNPEP1, YTHDF1, TYRO3, MARK3, ATXN2, BRD9, PRKCI, TTLL12, PYGL, POLA1, UCHL5, DCAF1, PPRC1, NUDT5, COPB1, EIF2B5, IQCB1, NSMCE4A, GNB1, SREBF1, CD151, RARS2, RPF1, HMGN1, PQBP1, LAMP1, ECD, EXOC7, ZNF787, MRPL9, POLR2E, TCEA1, RBM33, ADRM1, BCL2L11, HSPE1, CDC42SE1, SLC25A6, ETF1, PMPCB, BTF3L4, PROSER1, FBXO22, WDR75, TDP1, YY1AP1, CASP2, UBE2B, ELF4, OTUB1, AMPD2, FBXO5, SUCLG1, SMAD7, EEF1G, EIF2A, CLPP, ZDHHC16, HAUS6, ATP6V1F, PIK3R3, SF3B4, FTSJ3, PDRG1, MTMR2, MED4, RAD18, CREBZF, GON4L, LGMN, SLC19A1, MASTL, SMAP2, CDKN1B, TMEM43, SGSM2, FAAP100, SMS, THOC3, TRPC4AP, ZNF207, PCYT2, AK2, INAFM2, MCL1, HMGN4, RAB7A, LDB1, SPCS1, SNRPB, SMAD2, P4HB, FYN, ADAM15, CAD, PDXDC1, CFL1, AEN, PKP2, MAP2K2, PTP4A1, SETDB1, MT-ND2, DPY19L3, PHKA2, SACK1D, FAM219B, JUND, SESN2, ARHGDIA, NDUFV3, NELFA, ZNF227, UPF3B, ANAPC16, LRRC45, PREP, PITPNA, DNAJC11, FDPS, USP10, BOD1, GPBP1, RPS6, LYPLA1, TENT4A, GOLPH3, NSDHL, ARHGEF2, GGPS1, DNAJC8, MRPL49, C12orf75, XRN2, EML1, SELENOW, ZC3H7A, INTS13, LMF2, NT5DC2, XBP1, COPS3, H3-3B, UBP1, TBX18, RPS26, PAXX, CHMP7, RBM42, SRRM2, PEBP1, GRINA, SRP9, PNP, SUCLA2, POLR1B, RNF10, RHEB, BASP1, SLC37A3, PPP1R15A, DNMT1, PRDX4, DRG1, OGFR, ADM, NOL6, PGM3, CEP170, HOXB6, LLPH, WDR1, GBF1, GOT1, CDK11B, GMPS, SRSF3, URB1, PUS1, IP6K1, PTPN1, ATF4, NCBP2, CNOT8, TPD52, GRWD1, GTF3A, TPM4, ABCB7, KIF2C, PRMT2, ZNF302, NBEAL2, NDUFB10, MT-CO2, NADK, HDLBP, RPS21, SAE1, RAB5A, CNOT11, CAPZA2, TIMM17B, ZIC5, ZFAND5, JMJD8, ECHDC1, TARS1, ZSWIM8, AHSA1, CXXC1, ADNP2, EHMT1, ZNF274, ZBTB10, HMCES, CLASP1, RNF34, ZNHIT6, HINT3, MRPL32, NRDE2, UTP4, FAM8A1, SCYL1, VPS39, MED29, RBM34, LEMD2, MYC, TIPARP, SUV39H2, WASHC2C, SHOC2, ASXL1, PPA1, MACROH2A2, IER5, SNX19, GHITM, RPS8, TMEM94, SEC23B, DONSON, STK26, SLC35B1, QTRT2, TPT1, ATP5MF, CDK12, GRAMD1A, PIN1, DNAJC2, COX7C, HADH, CARHSP1, MAP4K5, CCNL2, RPL8, FUBP3, ITPA, TONSL, FARSB, SAR1A, ERCC3, MRPL10, ADK, UTP25, RNF167, UAP1, CCT5, STAU1, HMGCS1, MAP1LC3B, RRN3, AUTS2, ACTG1, ZNF770, MTRR, KAT7, RALY, TMX2, ARIH2, YIF1A, ERVK3-1, EAF1, LIG1, RANBP3, MPHOSPH9, DCTN2, IMPDH2, ZNF384, TXLNG, CDKN2B, COPG2, GPATCH4, DDA1, ADH5, CDC42, EIF2D, FANCA, RPS6KB1, SLC38A2, C2CD5, TNFRSF10B, AGPS, STT3A, KRI1, HMGXB3, ZNF282, CEP55, DDX41, DIRAS1, UBE2M, VAV2, PFKM, NRCAM, RPL32, PPIE, CSNK1A1, POLR2C, CNOT3, SUPV3L1, ASNSD1, CLK3, MYO19, MPC2, SARNP, MCC, ERLIN1, EIF4B, SDE2, CDC42EP1, MRPS27, CRKL, PAGR1, THOC7, GUCD1, NRP1, EEF1E1, PRMT5, CYB5R3, KPNA4, CSNK1D, RTCA, TMEM214, RAB35, IRAK1, TUBGCP4, TAF1D, PSMC5, YWHAG, YEATS2, PSMD7, SRSF9, MRPS35, ATXN2L, BRD4, PCNP, ZNF598, ZNF518A, ZNF507, NME4, CHMP1B, ANKRD13B, INTS14, MRPL30, HMMR, CWF19L1, RAD23B, CS, UBAP2L, WAC, TARS3, ACLY, SURF4, ALDOA, NDUFB2, ZNF45, RPL39, COX11, UBL4A, DVL2, RABGGTB, EIF3L, SLC6A8, SNAPC4, CNOT10, SYMPK, IVNS1ABP, ALDH1A2, C1orf198, CKMT1A, PUM1, RHOA, PAK4, ADNP, GRHPR, INTS3, TEX10, CASP3, MIDN, NOL10, SEC13, STK39, RPL10, THUMPD3, NIPA2, ZNF263, TRAFD1, SARS1, MNX1, CAP1, DCAF6, ERGIC1, EWSR1, PRKAG1, ASNS, DMKN, UFD1, EIF2B3, YWHAQ, MED22, RPL18, SNRPD2, RYBP, LSM12, CAPN2, IP6K2, HAUS4, H2AX, AATF, CTDSPL2, NT5C2, HNRNPL, CHTOP, PREB, CCNT1, VPS72, USP15, RMDN3, POLR2F, MPI, DDX10, VPS26A, RINT1, CPSF4, USP5, DYRK1A, DENND5A, TRAPPC3, ALG8, MARCHF7, ELAC2, ADGRE5, RHOB, DPF2, ABCF3, EXOC2, NIFK, RPA1, NEDD1, CCNF, CMBL, ZFX, EPS15L1, SRP68, UBE2E1, EEF1A2, SETD6, TRIM37, GTPBP2, METTL9, SOD2, NCLN, MOV10, COA6, YIPF2, SARS2, MTRF1L, PNRC2, STIL, BRPF3, ABCF2, VPS29, TOB2, ZNF121, TWSG1, ZNF875, BRD2, KCTD3, TIMP3, SLC25A17, MAT2A, SPOUT1, EBNA1BP2, LAP3, ZCCHC17, ORC2, DIS3L, CAPN7, RFWD3, VTA1, LUC7L, KHSRP, KRT8, LSM3, LIMS1, BAG5, CDIP1, SUPT5H, SNX6, PI4K2A, OSBPL2, LDHA, SEC11A, STRAP, LOC102724594, HOXA5, PSMD10, DLG1, AGK, SIKE1, IDH2, SCAF8, HDAC3, WBP11, STOML2, PSMC4, RTF2, UBE2A, ECPAS, TUBGCP2, CC2D1B, TAB2, FBH1, H1-10, CAB39, DCAF11, NFYC, LRRC47, RPL9, DUSP1, CPVL, HNRNPF, CSNK2B, CCN1, POLDIP3, RPL10A, HLA-A, PPP5C, PGM2, TOP3B, PFKL, TRA2B, UQCC1, CACTIN, NDC80, UQCRH, PPP1R26, LRRC8A, PARP6, GABARAP, SRGAP2, RIMOC1, SSR4, GAK, AIDA, ABCC5, RSRC2, PCBD1, PSME3, TICRR, MAPK8IP2, INO80E, BRIX1, UBE2G1, UBE2L3, SLC3A2, CSTF1, MLX, MRM3, CD63, WWTR1, UCK1, FAM3A, RBM4, FN1, MTOR, ARHGAP17, CCP110, MPZL1, B3GALNT2, GAPDH, REEP4, HSD17B4, AMFR, CPSF1, SPDL1, MRPL3, SRSF1, RAB5C, AGTPBP1, NOC3L, DOT1L, DARS2, RNASEK, MT-CYB, GLB1L2, SLC20A1, NXF1, ESD, ULK3, NOL9, BCAS2, RPS25, LUC7L2, MAST2, ASAH1, LRRC40, GTF3C5, YWHAE, GRN, BECN1, DEPDC1, CCDC137, HDDC2, TMEM50A, NTMT1, CUL5, CDK2AP1, POLR3C, KDM4A, SLC25A1, ENOPH1, LZTR1, TTC7B, BRD1, TOX4, NARS2, DYM, USP8, ZNF644, AP3S1, GGA1, CARS1, DLST, PSMC2, AP1S2, AP3B1, CNDP2, PLD3, ATP6V1G1, BRK1, KLHL21, DPP3, TSC22D3, GNB2, PTGES3, TRIP13, TRAM1, RAB6A, ZBTB2, PTK2, RPS14, ZBED4, FOXJ3, ACP1, MAML1, CNP, ARMC6, DTL, AXIN1, SCYL2, DDX39B, XPO5, AKAP17A, ETFA, FADD, ATP6V0A1, WDR62, SERP1, BRF1, PRMT3, SEC61A1, TM9SF1, YIF1B, ADCY9, GOPC, PAICS, WASHC4, AKT1, NFYA, JMJD6, STRBP, CDR2, TP53, MT-ATP6, ATP6AP1, RPS11, PIGS, CIAPIN1, KRT19, NARF, KLHL42, KIAA1143, MRPS25, AKAP8L, MRPS21, PTTG1IP, CASC3, AURKB, BYSL, PAXBP1, PDCD2L, ACTMAP, FADS1, WEE1, PPP2R5A, FBXO28, CARS2, CTSB, DNAJA3, FKBP10, CCNB1IP1, NCAPD3, C8orf33, FTL, DMAC2, KLF6, CCNL1, DCTPP1, CYFIP2, SUV39H1, SF3A1, ANKRD17, NFATC3, ZFR, KANSL1, RAP2C, WDR5, RSU1, STK25, KMT5A, GRPEL1, RPS27, CREG1, ME1, ANKRD27, CNN3, SRSF6, PI4KA, PPP2CA, GTF3C6, TLCD3A, QSOX2, ACTN1, RPL38, DDX39A, CCNB2, ATF3, TPD52L2, TSG101, NDUFA5, RPS27L, TRA2A, BUB1, ZNF503, PCMT1, GMPR2, HLCS, ITM2C, SAMM50, TECR, ACTN4, PRPS2, EID2, ZWINT, E2F3, PIP5K1A, MAP2K1, SUMF2, AGBL5, C5orf22, NDUFAF4, CHMP2A, MARK2, HEBP2, GNA13, HMGCR, VPS26B, FZR1, COL6A1, UNG, HIGD2A, FN3KRP, IFRD2, FOXK2, U2AF2, RAB10, MBD6, HAUS1, HIGD1A, URB2, TCERG1, TAF9, RPL12, SLC39A3, OGFOD1, ADCK2, TTC4, MYBBP1A, AP3M1, CSDE1, MTAP, MTA2, SEC31A, ERH, CHAMP1, ATAD3A, GARS1, NAA35, TYK2, TXNL1, SMG7, NFX1, PSMB7, HIRIP3, DIMT1, AKAP8, LANCL1, SCFD1, WDR33, PUS7, LAMTOR1, FNTA, MTHFD2, GGA2, RPAP3, EXOC3, GNG5, RERE, ITPK1, FANCI, CNOT2, RNF114, COX8A, SMARCAD1, CDC123, PRPF3, METTL17, DCAF13, DLGAP5, POLR2J, PPP2R5D, TSC2, LYAR, CCDC86, SNX9, RPS20, UTP6, TYSND1, IMP4, NMD3, POMT1, ACO2, CUL3, DHCR24, AKR1A1, PCGF6, GLUL, AKT2, INTS7, CRAMP1, PGD, RRS1, CHCHD1, RPS16, INF2, ZNF629, DHCR7, SENP3, CDK5RAP1, LSR, KIFC1, METTL2A, FOXP4, E2F7, EEF2, PDCD5, TBC1D9B, CEBPE, PRELID3B, PTBP1, MRPL14, AIP, UBE2J2, ZZZ3, NUP214, RBBP9, ERCC2, CBR1, ID4, GSS, PRPSAP2, NEDD4L, MAPK1IP1L, IGF2BP3, SNAP47, RRAGA, UTP14A, UBALD2, SLMAP, NSMF, NUTF2, MOAP1, RBM5, ADPGK, NCOA5, ID1, MLH1, VAPB, SRRT, PARK7, RPL17, RPL19, BAK1, POLR1D, BTBD6, SRP54, NUDT4, ACBD6, CSK, FBXW5, BLM, CDC20, RPL23, MRPL36, MXRA7, GABPA, KAT2A, PRMT1, HGS, RPA2, TUFM, UBE2I, TPGS2, NPRL3, CSNK2A1, PRDM4, RPL35A, NSRP1, KCTD5, COG2, CABIN1, DHX16, IDE, CTBP2, PPIL4, ZNF316, MARS1, TPRN, LRRC14, JUN, JAGN1, MCM3, ANAPC5, PSMD14, LRRC59, TOMM5, YTHDC1, SNW1, THOC1, APBB1, YWHAH, COA4, CENPH, SPTSSA, USP33, NOC4L, TMEM230, STMN3, KCTD15, DNM2, USO1, TRAF7, NOL8, KDELR1, PHRF1, DDX11, RUSC1, SAP130, HACD3, PPP2CB, IDI1, PLRG1, GADD45A, FDFT1, COPS7A, UBE2H, UMPS, MAFG, PDCD2, TXLNA, SUPT20H, GLOD4, CDC73, LLGL1, PSMC1, RPN1, ZNF639, RNF130, TAF7, HNRNPLL, LSM14A, RBBP8, DBNDD2, SPART, NVL, OCIAD1, CERS2, ATP5F1C, U2AF1, ESYT2, SPIN1, URGCP, AARS1, ANAPC7, TRIP6, CCDC124, UBR2, GATA6, PSPC1, GTF2A2, ECSIT, LSM2, SLC1A4, YLPM1, COMT, ACBD3, WASHC2A, MAPK3, RPL27, CDC23, TACC3, COG4, WDR26, RPS12, FIP1L1, RPL7, MTMR1, NT5DC1, ATP5PB, CEP192, RAB18, COXFA4, EXOSC8, STIM1, EGR1, FUCA2, TUBA1A, DHX36, MYL12A, ZNF740, PMF1, ARL6IP4, TMEM183A, RIOK1, EME2, EP300, TPM1, IER2, NFRKB, PARP2, ARFIP2, RAB8A, SCAF4, GPAA1, NR2F6, KDM5B, ARFGAP2, DRG2, COPZ1, PHGDH, DNTTIP1, HACL2, NUP98, GTF2F1, CNPY2, BTBD1, ANKLE2, ZMYM3, RB1, IQGAP3, TMPO, NME2, CHP1, CTPS1, INTS11, SLC25A46, GMPPB, RPS15, INTS10, PLK1, RPL36, HMG20B, DDX42, PSMG1, SIN3B, RNF8, SLC25A10, VIM, MBD2, NAA25, GDI2, NUP85, MANBAL, SNUPN, ENTR1, CBLL1, SEPTIN9, NOP16, DAXX
Column: mmc16.xlsx-Table_S15-DEG_stressed_N_cells-Unnamed_10
Caption: GO term are provided. See also Figure S4 and Tables S12, S13, S14, and **S15**  Table S15. Differentially expressed genes (DEGs) upon exposure to oxidative stress (NaAsO2 1hour) in N-expressing cells, related to Figure 5

Paper: PMC8642831 (part 5 of 8)
